Gene lists read by software from the paper's tables and supplementary files (Rummagene). Names were converted to human gene symbols, whatever the organism studied; row order is not kept.

Genes (94): C5AR1, QSOX1, DUSP26, NTRK2, GPAM, GNG3, KCNA5, STT3B, NUP210L, TXN, TP53, PPARG, OR6C65, CPQ, ITPKB, TNKS, RARA, IFNW1, SLC33A2, FGF20, CDK11A, CHRD, ATP13A1, SORL1, NKX2-1, LFNG, SEC24D, SPC25, NLGN2, CYP1A1, AGO2, PTCH1, LAPTM5, CYP7B1, PFKM, CYP2U1, MAPK14, NT5E, GCG, TBC1D22B, AATF, ACKR1, GJB5, FAT4, ADGRV1, SYT16, UGT3A1, IFNGR2, ARL6IP5, TNR, PLCB2, CDK5, STK24, CD27, MAPK8IP2, CR1, RNF216, MGST1, ARL6IP1, EFNB3, SS18, PRKAA1, STXBP1, IHH, CSNK1A1, PRPF38B, NPPC, WEE1, MAPK3, ERBB2, GPER1, KMT2A, GRIK2, KCTD2, RAP1B, PIWIL1, SIRT1, KRTAP5-1, CARNMT1, REM2, PNP, TAC4, MRPS33, EEA1, FGD4, TPO, OR2B6, PTH2R, STAP1, NTSR1, ACTR3, CHCHD3, GPC2, TSSK2
Column: pone.0200003.s006.txt--Unnamed_1117

Genes (94): GRK1, LY96, RPL18A, MIXL1, AFMID, COL26A1, SLC15A4, ATOH8, ARID4B, LGALS14, P2RX6, PLCB2, SH3TC2, USP8, KRTAP19-7, CITED2, OR2B11, HDLBP, LCK, GPBP1L1, FTO, ASB3, GCA, BIRC7, NR3C1, CEP78, FGF13, RBBP7, OTUD7B, PFDN6, LRRC47, BIRC2, SFRP4, STX12, LOXL1, RNF187, FGF2, RAN, NUFIP1, HSPA8, POM121C, RAB11A, PEAK1, ANAPC4, ANXA3, IL13, CXCL3, AP2A2, SHMT2, CEP350, GFRA4, GATA2, USP17L4, ACP5, OR5V1, ANLN, LMO7, CAT, NDUFV3, PUS1, RPS27A, MTPAP, RAD54L, OR52N1, TAS2R30, PRKAR2B, NCAM2, RGS2, NAP1L2, ERBB4, MGP, MEP1B, GINS2, BSND, TBC1D22A, GRB2, ZNF780A, KMT2A, CBFA2T2, CHMP4B, FADS2, CTNNB1, TNFRSF1A, PON1, DLGAP5, CANX, DPAGT1, MAP4K1, ADCY1, RHOG, ERCC6, TLK1, GBP1, NRCAM
Column: pone.0200003.s006.txt--Unnamed_1118

Genes (91): MEFV, KPNA6, SGPL1, FAM162A, KDR, CDK1, RFC5, SMAD4, VTN, VCPIP1, RCSD1, GTF2A1L, ATP6V1H, PRPF19, ATL3, REN, MAF1, EGF, PRSS8, GPR119, SLC37A4, NADK, ADRA2A, VLDLR, DACH2, P2RX3, CLCA1, FBH1, SERPINH1, VPS72, CD93, VPS4B, RAB43, PRKACA, FLNA, SMARCA5, ERBB4, TRADD, BCL6, PIK3R5, ADPRM, CDKN2D, GTF2A2, LPXN, MTHFSD, GZMM, YJEFN3, PML, CD274, SH3GLB1, SNAP25, SHC3, OR8A1, PDGFA, SLC46A1, USF2, FLCN, DLK2, ICMT, GCGR, MYO7A, SETMAR, AGO2, ACER1, KAT6A, NKX3-1, ATMIN, MEF2C, ELAC2, SLC28A2, CNN3, SIK3, RELN, CLDN5, PSMC6, MAP2K6, TPH1, ANO5, LPAR1, SLC44A2, RORB, FNBP1L, OR10J1, NPBWR2, GPRC5D, RAB8B, PRL, NANOG, ZNF8, NR4A2, MAP6
Column: pone.0200003.s006.txt--Unnamed_1119

Genes (95): TMPRSS11B, TRIM34, PIP5K1A, TAL1, HPN, SPATA7, PLCL2, FOXA1, LIMS1, ADH1A, CRTAM, RBFOX2, F3, BAG2, PPT1, PRKACB, RAPGEF3, CBLL1, CCNB1, UBE2G2, CSNK1D, ARHGEF2, AP4S1, MYO5A, APOBEC2, SREBF2, BMPR2, SYK, OR51I2, SEMA7A, FLRT1, TAC4, POU5F1, RET, FGF23, KIFC1, UQCRC1, ERBB2, CADM2, CASP3, MRPS10, MAP3K10, ZC3HC1, HTR3D, KIDINS220, IL9R, BTRC, TGFBR3, GTF2I, TLX2, GRIA1, SLC8A2, NF1, CRLF1, AP3B2, SSH2, MPC2, EFTUD2, SKOR1, EOGT, STX2, SFN, NFATC2IP, PHOX2B, AKR1C1, PRKCG, GHRL, DENND4A, BECN1, POMGNT2, MERTK, KLK5, PSMD11, CSF1R, KANK2, LTF, TWF2, SLC6A5, VPS4A, IGF1, HDAC7, TLR9, CAMK2N1, SLC1A3, JAK2, MYOM2, TESPA1, FGFR2, DLG4, DEFB110, TBC1D17, KIF23, BMP2, WASHC1, MYEF2
Column: pone.0200003.s006.txt--Unnamed_1120

Genes (95): CUL3, CNBD2, PMPCA, ANG, RPS27L, ARPC3, NRN1L, STX12, NKX6-2, RAC3, CD53, DIMT1, H1-4, SHANK3, RCE1, NTRK2, KRT5, NME8, RAMP3, EFR3A, UBE2N, CD109, GDF3, COL20A1, RDH11, SLC22A12, GPER1, MYH3, PSMD2, FSCN2, CEP43, ITGB1, CPZ, ANKRD1, STIM1, CACNA2D4, PLAC8, KCNG2, TRAF4, NPR3, MPZL1, CAV2, RAB3GAP1, SLC1A3, PHF1, H4C15, SIK1, EGF, PKD2, UBXN11, TNFRSF10B, ORMDL1, AMDHD1, CDK5RAP2, GPR180, FASN, RGS7, TESPA1, ROBO2, ZNF280C, MVK, H4C8, MYOCD, ASPM, FERMT2, PRSS21, SGO1, NCR1, DNAH2, LRRC19, DNHD1, ENDOU, TNFRSF6B, GALK2, BABAM2, PSMA3, GOLGA2, AFP, NAMPT, RAB40B, PRAMEF4, COL2A1, TNFAIP2, HAS2, CIB1, ADCYAP1, CUL4A, NRG1, OXR1, BMP1, ZC3HAV1, DNAJC6, TBCD, YWHAE, SPATA7
Column: pone.0200003.s006.txt--Unnamed_1121

Genes (96): ASPM, DOLK, AQP6, PRDM14, PTPRN2, SLC39A14, KLF2, FGFR1, PLXNB2, PTPRZ1, IFNL2, NEO1, NCKIPSD, PTEN, SLC22A6, RABL6, RGS1, H1-4, CNOT1, VPS28, PSMD9, OR51V1, RNPEP, NMUR2, C1QTNF2, LINGO2, KRT80, ADAM2, PHKG2, H4C8, EGFR, HOXB2, PTPRF, COX6A2, HCRT, PPP1CA, CCL19, FGFR2, FABP1, DAPK1, ERCC2, MS4A2, DOK5, REEP4, MAPK4, DNM1L, PTPRO, DHTKD1, VAMP7, PLTP, OR1J2, BRCA1, OR2C3, GMEB1, PTPMT1, ITGB1, EZR, CBS, MYO18A, LATS1, TBATA, NDC1, FGF12, PPP1R1B, FGF9, AREG, H2AJ, NR1H4, SETSIP, OXT, MT2A, UBXN1, TXK, RELN, IRAK3, WIF1, GALR3, CD8B, TNNT2, ZEB1, L1CAM, GRIK2, HMGCS2, KNG1, RPL23, FGF19, LCMT1, HRH1, DLC1, NUP214, BCL6B, NDP, ARF1, PTH, PRNP, DELE1
Column: pone.0200003.s006.txt--Unnamed_1122

Genes (93): MBL2, ACIN1, ATF3, SLC7A10, CD4, TCN2, TRPM3, ALDH1A3, GCNT2, TXK, SERINC3, DNM2, GNAO1, HEBP2, SPINT3, RLN1, XCL2, PIGS, NEUROD1, RCHY1, PRDX3, ATP6V1B1, RGS14, CGA, GDF2, ID1, MFN2, CD93, COQ6, IL6, ADIPOQ, PTPN11, DEAF1, SIGMAR1, APEX1, PAF1, MYOG, SYT4, PI4K2B, RHBDD3, NLRP3, PHF13, EFNB1, GNPTAB, CSNK1A1, CSF1R, MNAT1, APOD, PRAG1, PLGRKT, PDE1B, ALG13, NRG3, HAUS3, JAKMIP1, RNF130, PAFAH1B1, CCND3, NTF3, CCNB1, KPNB1, SLC38A3, MMD, FKBP1A, MARCKS, TP73, CYP4F11, MAP4K4, TRPV2, DDIT4, VLDLR, PRKAG2, KRAS, NOTCH1, DUSP18, VAX1, SNAP25, CNTN1, GOSR1, ROCK1, PTGDR2, ATP6AP1, TRIM33, DRD3, CNOT3, DAXX, EDC3, FGFR4, PYCARD, NCR2, OR6C75, XCL1, MYH11
Column: pone.0200003.s006.txt--Unnamed_1123

Genes (95): GDNF, ACTN2, NDUFV3, LLGL1, APOBEC3A, MCAT, SYT16, PREX2, RGS14, PRSS21, KSR2, PEX7, OR6N2, SVBP, VPS4B, STK11, EPGN, YWHAB, RNF138, AMELX, FBLN1, SH3BGRL3, PPIA, FADD, EDNRB, HES1, UGT1A9, TAF7, HCRT, CCND1, WWTR1, DDIT3, PTCH1, ANKRD27, TWIST2, CXCL10, LIPG, CAPNS2, IQGAP1, SH3KBP1, MRPS10, GK, S100A9, CEP68, PCNA, ATP2C1, POLB, HS3ST5, NEU1, SLC11A2, NCKAP1, HPGDS, SNCG, CD86, BRINP3, SLC35G1, ANP32B, MTMR2, OR1B1, ASH1L, GATA1, HMGB1, RFFL, ACSM1, PLAC8, MYB, NOS1, KRTAP9-2, PKD1, RPGR, ADH1B, SPO11, GGA3, LZTS1, IL1RAPL2, BPNT2, CDC14A, GTF2H1, IFNA21, OR4D6, NEUROD1, RGN, SLC2A3, ZNF239, TCF25, EFNA3, BECN2, H4C15, RAB40AL, NR2F6, TRIB1, ING2, PPP1R15A, GLRB, HBA1
Column: pone.0200003.s006.txt--Unnamed_1124

Genes (94): CCNF, LMNA, SERPINB9, KIFC3, KCNA1, POLB, CNGA1, HCFC2, SEC14L1, HELZ2, NPFF, BRCA1, SNX25, TNFAIP3, USP17L2, MRPS17, ATRAID, DMTF1, IL37, TWIST1, UBR5, HLA-DRA, AKAP13, MRPS24, PPP1R3C, GFRA4, RAB3B, VDAC1, SNAI2, APP, OR5AU1, TTK, MYO5A, DIABLO, CLASP2, GPER1, CAMK2D, FZD4, ACTN3, ETNK2, PPP2R1A, P2RX3, KCTD10, RFC5, NETO2, CBX4, PTPRC, BMPR1A, CYP27A1, CYP2A6, GPR26, NAP1L2, TIMM17A, LFNG, SRSF10, HSD17B2, MNDA, IL22RA2, GTSE1, TAS2R30, ANXA4, BMP6, EDA, FMN2, CLDN22, NAB1, FGFR3, NEUROG2, STK3, CYP7A1, ZDHHC3, MTCL1, ADD2, CRACR2A, HCN2, FAM3C, RRAS, PCYT1A, SSR2, EXOC8, PRKDC, HMGA2, PLCG1, CD79B, MDM4, TRIM23, NTPCR, NECTIN4, ADAM33, LRPPRC, TRIM59, STK39, ROCK2, EIF4A3
Column: pone.0200003.s006.txt--Unnamed_1125

Genes (94): MANBA, ADGRV1, PRR5, FGF7, MPP7, ESD, CASP3, STK25, DVL3, ARC, CA1, GPIHBP1, TLR3, ITM2C, PTPRA, VPS35L, EXO5, CCNT2, ZEB1, PRKAB1, IL2RB, C2CD4D, KRT79, GBP1, TUBGCP4, FN1, HSP90B1, ATP11B, AIRE, NPY1R, AK5, ACSL1, SPIB, MSX2, CMPK1, CATSPER3, APAF1, CHMP3, GPR171, DDX6, STXBP1, RUNX3, MYL7, HSP90AB1, NDEL1, CDC40, AURKB, PSMD9, NOD2, KCND1, TMED10, STUB1, SEC31A, OR12D1, PLK3, GABBR1, PCNP, AGRN, PAPLN, PSMB4, PRKAR2B, SEMA3F, ACVR1, EN2, GABBR2, VKORC1, MMP1, RAB21, DMRTC1B, UBE2V1, TMEM235, KRT37, CAMK2B, TNFSF10, RAD51, PRKAA1, APBB1, UBE3A, KDM5C, RRAGC, SRI, COL12A1, IFNG, RPS3, POU4F2, HARS2, PAX2, BLK, RAF1, CTSC, VTCN1, F2RL1, NMBR, PDCD4
Column: pone.0200003.s006.txt--Unnamed_1126

Genes (96): PLA2G1B, SAA1, CDC50A, PVR, CAV3, TSC1, FOXJ3, PACSIN2, FKBP1B, STEAP1, MAPK1, IFT81, ATP5F1D, FNIP1, PLEK2, CAMK1G, ASH1L, KIR2DS1, RAB2B, SLC25A12, MEGF8, LIN37, AMH, PRKCQ, CDK5R1, TNPO3, CLDN4, MAPK6, AP3M2, PRG2, SNCAIP, OR6T1, RBM10, JARID2, SMARCA2, HTR3A, IKZF1, UNC13A, OGT, TOP3A, LTB, CCDC59, DEFB103A, MYOCD, BACH2, CSF2RA, ARHGDIB, PTGDR, PAXIP1, PDGFRB, OR2M4, TERF2, RASA1, CAV1, SOX15, TRIM5, SERINC4, P2RY1, PPP3CA, PTK2B, KLHL40, KERA, KCNB1, TFE3, ADAT3, ANXA5, CDC14B, M6PR, ERRFI1, ERGIC2, PRSS53, SLC4A1, API5, GALNT15, FSHB, RIMS2, CDC42, PGS1, SMAD2, TNFRSF9, APOA2, TRADD, USP29, ENPP2, FAM170B, AFG3L2, PSMD5, SLC7A11, HAND2, NR2E1, XIAP, TAS2R16, SEMA4F, NPRL2, HSPA5, IGSF5
Column: pone.0200003.s006.txt--Unnamed_1127

Genes (94): CPLANE2, AGBL4, FNTA, GSK3B, EGR1, IL34, NLRP2, SLC25A41, EXT1, GHRHR, RPS6KA5, PRKCE, RB1, TNFRSF10D, POT1, SLC9A7, PRR4, NDFIP1, BPIFB1, LYPD3, SEC14L4, ERLEC1, CPLX1, ATP6V1D, SNX1, PAK2, LRP6, RAMP1, HYOU1, ADA2, UTS2, TJP2, MUC20, ADCY7, LHB, FGG, NLRP12, ATP2B2, PLK3, CDC26, IKZF3, MMP2, DBT, AKAP1, NLGN1, DIAPH1, RGN, PIP4K2C, ODC1, ACAA2, FLT3, IL15, PDE4D, OR2W1, CALCA, AIF1, CLCF1, MOS, TMPRSS11A, NFX1, BCL6, OR13H1, BET1, STX19, NEUROD2, KIF13B, H4C1, SLC22A4, CIB1, IGF2BP1, BCO1, TIMP1, FEV, IL17RA, KCNMB1, CD27, SRSF6, IL6, SERPINB2, TIPRL, PIP4K2A, PIK3CA, NR2C2, DEFB4A, SAR1A, EPHA2, MAP10, GP1BA, IGF2, S100A10, LIN7C, SYTL1, UCN, ALOX12B
Column: pone.0200003.s006.txt--Unnamed_1128

Genes (95): LTF, OLFM1, USP37, NLRP3, CLU, HMGB1, BLOC1S3, CALM1, H2BC1, HIF1A, MYBL2, PARP9, RBM19, LBP, MED1, RTRAF, RARA, RAP1A, KCNH4, LTA, RYR3, EIF5B, CDC37, IRS1, PDE6H, GNAI2, KIF13A, CXCR2, PEX3, TBC1D21, TCP1, PABPC4L, MAP3K8, RAB14, TEC, GAR1, SCIMP, TRHDE, CCDC88A, FOXO6, RPL37A, CLEC5A, MOAP1, ACVR2B, CASP8, ZNF236, RICTOR, HMGCL, OR4Q2, GRIN2D, RHBDF1, PRLR, COL5A1, B3GALT6, ATF6, ROBO1, KLF10, ESRRA, PANK1, ENPP2, CHRNB3, GRM3, BMP15, MME, CYP27B1, AKR1C3, SSX2IP, CD3E, SOCS6, DDN, SEMA5A, TECPR1, DAOA, SHH, WDR6, BRSK2, BDH1, POGLUT2, SH3BP4, KCNJ12, TERT, CALB1, CDK5, COL9A3, SALL3, IFNA7, PML, MAS1, GLRA1, PIP4K2B, CTHRC1, SCARA5, SCN9A, SIAH2, ITGA1
Column: pone.0200003.s006.txt--Unnamed_1129

Genes (93): ARL17B, NPHP4, MAPK10, SCYL1, SRD5A1, SNCA, CARD14, DDR1, FMO2, TP63, KLF11, CNNM1, NLRC4, STX18, FFAR3, GTF2IRD1, GRK5, PPP4R2, TMED10, AOPEP, UGT2B4, OSR2, ZP3, GRIA2, HERC2, SYTL4, MIA2, SH3YL1, MRPL39, TIMM9, RIC8A, PLPP2, SRCIN1, NOD1, NODAL, PANX3, SDC4, ERI3, C3AR1, CAMK1D, OR51A7, HMGA1, ZNF580, TOMM20L, PDPK1, MRPL9, DLL4, ZSCAN18, CNGA4, DPYS, USP17L2, SGCD, GDAP2, GIT1, CYP2D6, IL18R1, KDM3A, ZCCHC17, ZNF675, PLCL1, RAB7A, ABCC6, DKK1, MYOCD, NUP58, MRGPRG, RPS27A, PTPN1, RPGRIP1L, IL27, APH1B, IL17RD, TNS1, KAT2A, FGF17, NLRP1, FARP1, MYO6, ITGB1BP1, RAP2B, NR1H4, TRIB3, SPAST, C6orf89, RFTN1, FHOD1, SLC37A4, S100A4, PON2, HGF, ACSL1, MYCN, CLTCL1
Column: pone.0200003.s006.txt--Unnamed_1130

Genes (96): PINK1, IL1RAPL1, OARD1, GABRP, SFPQ, PLGRKT, G3BP1, TBC1D30, PAK5, TBC1D10C, CBX2, GRIN1, EZH2, IRAK1, MMP24, BIN2, CDKL3, PEG10, DYNLT1, EPHA1, LGALS1, LYN, ABCD2, KAT2B, TET2, HSD17B11, RALB, ENG, HMGB2, LRP2, ITGA6, ABCD3, SMN2, NECAB3, OSTC, ETV2, KIZ, FIS1, MICU1, DAPK1, GABRB2, MAPK8IP2, HDAC9, ANKRD1, BAP1, DRD3, CHM, IL6ST, PHGDH, EFEMP1, TAF4, HDAC2, HDAC3, BEX3, H3C7, KEL, MYOM1, DNAH9, DAGLA, SRL, TFCP2, THBD, RNF11, DYNAP, CALM1, CD93, CCL3L3, RNF216, NPTN, GNG3, EPHA8, PDX1, MKKS, NME3, ABAT, BMP8A, ZP2, NPS, USE1, FSTL1, ILDR1, ANK3, CCNB1, LMF1, ATP2B4, FCGR1A, SLC26A9, ARPC2, SIX1, FGFR1, SNAP29, AGER, MTMR4, AKT1, UBE2R2, AVP
Column: pone.0200003.s006.txt--Unnamed_1131

Genes (95): TMEM101, SNAI3, CTDP1, SPOCK1, MOB2, TNN, SLTM, SLCO1B1, KDELR1, MFGE8, ALDH3A2, SHANK3, MED21, NEK9, TTK, KMO, ARHGAP11B, ILF2, USP46, ANO6, ZNF391, GABRG3, CADM2, SCUBE1, TBC1D3H, BID, CYP39A1, ATG7, RIMS1, ALCAM, TLR6, MITF, RIPK3, NRN1L, GRB7, TIRAP, COX6C, SLC39A5, BNIP3, OR5F1, CDKN1B, DMGDH, TYK2, PTPRZ1, CHRNB4, SRR, ACE, LRRC4C, FGA, APOH, PAX6, BCL11B, NBR1, LCMT2, CYFIP1, STING1, ATG5, NTRK3, WWTR1, KLRC4-KLRK1, PSEN2, TYRP1, WNT3, PRXL2B, RFNG, REST, APOBEC3D, TGFB3, KNDC1, MLYCD, HAVCR2, SPTLC2, THBD, WDR45B, OR5I1, CDC20, ZNF385C, NADSYN1, NDRG4, RYR1, SLC30A3, PRKAG3, ANGPT1, HCAR3, TOR3A, THRB, STUB1, OR2H2, WTIP, EHD2, INPPL1, FLT3LG, EIF2AK3, IFT140, CASR
Column: pone.0200003.s006.txt--Unnamed_1132

Genes (96): OR2M7, PIP5K1C, ZNF135, UBE3B, RHOB, BANK1, ARR3, GHR, DYNC1H1, PODN, SLCO1A2, ZNF304, HOXA3, PAOX, APH1B, PDLIM5, BNIP3L, HYAL2, NFE2L2, GPR68, PXN, RAP1GDS1, DPYSL3, MICALL2, PLK2, IKBKE, NFIA, ARFIP2, PSMA3, GOLPH3, IFNGR2, SIRT6, ATP6V0A2, NPR3, SPATA18, PDE2A, NUDT9, PSME1, IGBP1, WASF2, LTF, FGR, OR1F1, HLA-E, OGT, TOPORS, CDS1, CALCRL, EMP2, TAC1, ZAP70, NR1D1, PTPN14, KLF4, CTNNA1, USP33, MBNL2, PAN3, HLA-DPA1, SERP2, COQ7, PSD3, HEYL, APOC3, OR4A16, GNG7, BCL10, MC5R, KTN1, ITPKB, RPS6KA3, GDF11, CLCN7, SLC3A2, KIF13A, BIRC7, ECT2, CLEC4M, PKD2L1, EMC2, AZU1, ARL1, RARA, IGF1R, RSF1, CDC42EP4, SIX6, PTGS2, CXCL14, CELSR2, PSMD11, ATP6V0D1, TUBGCP6, PTGR1, PNMA5, PHF19
Column: pone.0200003.s006.txt--Unnamed_1133

Genes (94): PTPN22, LST1, TRPC4, SIVA1, MAK, ITGA3, SLC24A2, CHAD, OR52E6, GDF2, PSMD6, USP13, VDAC1, ATP1B3, TRAF3, PDK4, SMAD4, ARRB1, FGF23, NDRG4, SORL1, NCOA3, NLRC4, GABARAPL2, TAP2, TPTE2, FBXL5, LHX8, ERCC3, EGLN1, DAO, GRB7, EVC, ARL2, TSNARE1, CLDN24, COL1A1, GP1BA, LHX1, IFT57, MGST2, SLC6A4, NFKB1, NTRK1, RBM42, P2RY12, GYPA, CAMSAP2, SNX19, CHRM4, IRAK1, ZCCHC17, GCNT1, EIF2AK4, SLC1A5, PKD1, SPTB, OR51D1, EPM2A, CACNA1A, DHCR7, OR5C1, EIF2B1, CETN2, MYO1C, KIR3DL2, ABHD12, TCF3, CXCL1, ERBB2, TXN, KPNB1, HTR2B, PTPN23, IFIH1, NOS1, DDX39B, BUB1B, DAB2IP, IGBP1, ETV5, CRYBB3, PTK7, ZNF483, PON3, ISLR2, RNF139, CCL19, TMEM250, PYCARD, LPAR1, ETV4, SIX1, KRT75
Column: pone.0200003.s006.txt--Unnamed_1134

Genes (94): ADD1, TBX1, PAX8, MEP1B, STX16, CDC73, IL1B, HAP1, NREP, CRYM, GRID1, AUTS2, GNRH1, MEF2C, KCNG3, TOM1L1, NFAM1, KCNK10, DGKH, PYCR1, LRAT, GATB, FGF9, PPARGC1B, SERPINB3, DAB2IP, SPAG4, PARP3, PELI2, SERPING1, SULT2A1, SUPT6H, TNIP1, DTX4, HCRTR2, CHMP3, NEFH, PRKCZ, CIDEA, ABL2, SORBS1, KPTN, SLC5A3, HAS2, MTERF2, DGAT2, E2F4, HLA-DRB4, XPO6, HTR2B, E2F7, APLF, CSNK2A1, P2RY4, TRIM25, ZNF615, ADORA2A, DLG1, PRP4K, ADCYAP1, CD180, ARHGEF9, H2AB3, LIMD1, LEFTY2, LAMTOR5, RELA, GNB4, ARHGAP44, DCAF12, IRAK3, HCRTR1, NCOA2, AIM2, SEH1L, PDGFRA, TENM1, CAPZA2, IFNL1, JUP, VTI1A, CYP4F3, CES4A, SLC35C1, PDXK, BAG6, SLIT3, TSPY1, SH3RF1, CRP, NUP85, SSTR3, CTDSP1, FRS3
Column: pone.0200003.s006.txt--Unnamed_1135

Genes (93): GHRHR, NEFL, LTC4S, PTK6, IL12RB1, SPRR3, GGA2, PRLR, DLX5, CTDP1, FLNA, WDR44, TLR7, TUSC3, CX3CL1, RAB15, ZNF366, TAP1, NDUFA12, ADRA2B, MOGAT1, ZCCHC7, ALS2, TEX14, GLUD2, CIB1, FGF13, KRT8, CYP26C1, LSM1, B2M, DMD, TRAF3IP2, FOXL1, PDGFB, FZD1, WAS, KIF25, DIPK2A, PROK2, ZKSCAN3, EFHC1, FBP1, AKR1C3, SLC4A1, GRIN3B, GNPTG, VSX2, ARID4A, IL4, WNT5A, RFX3, REG1A, PSMD11, ACTR1B, SETD3, HMOX1, OR1S2, LHX3, DISC1, CPA1, LAMTOR2, HAUS8, ZC3HAV1, SLC16A13, ITPR3, MST1, CNOT9, AHCY, PIBF1, EXT1, PRDX5, GLP1R, BDNF, SLC35B3, OR11H6, GZMM, H2AX, GSTK1, EEF2K, RAB5B, PRPSAP1, SYTL4, OR10C1, UNC93B1, KCNA5, POLR2K, JDP2, RASGRP4, SRP9, TTC21A, BMP2, PRDX1
Column: pone.0200003.s006.txt--Unnamed_1136

Genes (88): SETX, XCL2, ADCK5, NOX4, VPS13C, MCPH1, RAB11FIP5, ARRB1, TPD52L2, RGS20, AVIL, OR13C5, CHRNA9, RPS6KA4, CDK7, CDK9, SNF8, KIF14, RYK, ILDR2, MMUT, SFRP4, ABCA3, TNPO2, BMP7, IL12RB2, OR52B2, PYCR3, CALCA, TRIAP1, ECH1, WNT8A, AKT1S1, HLA-E, PARD3, GPR84, SDS, TNFSF12, E2F5, DUSP9, LGR5, PSMB9, TRIM13, PSMD2, GNB2, CBLN3, MEN1, LRTM1, CNOT1, RPS6KB1, LCN15, CD4, NPNT, HERC6, ZNF585A, EPHA4, TAGAP, B9D1, MAP3K9, MRPL40, ADCYAP1R1, HGF, FAAP100, GRIA3, SSH1, TADA2B, TRIP4, RAP1A, OR5H15, ACTG1, ULK1, OR2AE1, TBL1X, RNF17, SORBS3, ATP8B3, PRKRIP1, GATA3, CTBP1, LIN7A, RGPD2, RAB11A, SCN1A, ESR1, PRSS12, GNG4, TNNI3K, BCL2
Column: pone.0200003.s006.txt--Unnamed_1137

Genes (93): NLGN3, FFAR1, POU2F2, DKK1, ABHD12, PTK2, NR2E1, TTLL3, RETSAT, PLA2G6, RAB8A, RPS17, ADCY3, PCSK9, CDK18, PMS2, SLPI, ATAD2B, GABRA6, OPN1SW, PICALM, GPR82, GRM5, FAS, RND2, HSP90B1, AURKA, NDEL1, FHL5, PSMD14, CHST12, ADRA2C, HIPK2, LHFPL5, SPOP, TRIM38, GMIP, ARSB, CYP11B2, SLC30A8, WIPF2, KDF1, NIPSNAP1, SHISA2, EIF2AK4, UBA7, C1QTNF12, USP38, SYT10, PARM1, NCAM1, PDGFRB, VIPAS39, SOX9, LIMK1, QRFPR, CALB2, TMEM150A, TERF1, YBX3, CLDN18, TBC1D8B, NCAPD3, IFNG, MAP2K7, SIX3, TSPO, NIPA1, TRIP4, SLC27A1, ATP8B1, RBM22, CXCR3, ME2, EBF2, BMP6, LSM14A, TRH, OR6C6, PYDC1, MEGF11, FBH1, BLCAP, IL36B, SLC11A1, EPAS1, PRICKLE1, FMN1, MRPL42, AGPAT4, DAXX, NKAIN3, TRAK2
Column: pone.0200003.s006.txt--Unnamed_1138

Genes (90): ZMIZ2, PROZ, HSD11B2, ARHGEF12, UGT1A9, SERTAD1, TBPL1, TBX22, KCNH5, TEKT2, AGT, CD59, TRAF6, RHO, ATP2A2, TRIM16, KRT71, TP63, FMO4, PLOD1, RIMS2, CXXC4, NTN1, GOT1, HES5, SSTR4, NRXN3, IL22RA2, DENR, ADAM15, ATP6AP1, FLNB, ECHDC2, CLU, OR4D5, CPEB1, RAC1, C1R, PTPRU, RHBDD3, SRPRA, ARHGAP8, EREG, IL11, G3BP2, GAS6, SLX1A, SLC4A7, SYT16, CATSPER1, ADRA2B, MPDZ, STOML2, ZNF227, PRKCE, CHORDC1, GTF2H4, IL10, OPN5, LONP2, NR2E3, RAF1, BMP4, PARP4, FEV, TIMMDC1, BET1L, OR4X2, PLEK, CDC26, ENTPD3, IDH2, H1-2, RAB13, TMEM97, FKBP4, EIF2AK2, TNFSF14, MVD, TRIQK, TEK, NSDHL, GPR20, CASP4, DAB2, CHRD, CDK5R2, MAP9, CLDN3, HAAO
Column: pone.0200003.s006.txt--Unnamed_1139

Genes (92): H2BC21, MTMR6, OR56B1, TFAM, HGF, DPF3, CCN2, CAV1, OR2T4, DPYD, TEKT1, MAPK1, CDKL5, YWHAB, TAS2R40, SNTB1, RIT2, PTGS2, AIF1, FOXC2, APOBEC3F, PACSIN1, ADGRG7, PPP2R3B, PTGFR, SLC8A1, PRAMEF12, RAP1GAP, ITGB1BP1, WDR43, VEGFA, PLAG1, TGFB1, NKX3-2, CBX7, PTPRJ, PTPRK, STX18, ADM, ACOT4, CCR7, DNAJC27, OTUD6B, SPDL1, SDCBP, APOE, PPM1H, ITGB3, OSM, HLA-A, NGEF, SLC34A3, PSG2, OXR1, CALM2, THBS1, ALDOA, SPCS2, CUL1, SOSTDC1, STK4, CYB5R3, TNF, TSSK3, KCNJ10, ING1, HMOX1, RGS17, PRKCI, SGTA, FLRT1, ROR2, MAP4K3, NR3C1, USP26, LILRB5, IL24, IFI27, PSMA1, BMP1, EDA2R, IKBKG, SLC7A7, SKP1, ELF1, YY1, ICAM1, RPL3L, PRMT2, RAPGEF2, SRD5A3, TBC1D7
Column: pone.0200003.s006.txt--Unnamed_1140

Genes (92): TRIM24, MRPL52, KLHL41, JAK2, SETD2, RPL36, ATP2B1, CACNB4, AIFM3, SLC34A1, LRRC8E, PSMD9, NDUFA12, JAM3, ATP5F1C, HLA-DRB4, ZNF202, VNN1, UNG, CALCR, KCNC1, CDH5, LPCAT2, SIRPG, OXCT1, RIPOR2, RNF13, NOX1, WRNIP1, XRCC3, BMP2, PMAIP1, OXT, MTX1, ZNF274, STOML2, PIK3R4, TRIM62, RAPGEFL1, PSMC1, MYH8, PSMA4, MOB1B, TUBB4B, DHX34, CYB5R1, TRIM31, CTNNB1, SOX11, GRM4, SYNE2, DIXDC1, SEMA4D, PPP3CA, SAFB, SRP72, LRRK2, TP53, REST, CXCL8, GDF15, SNRPG, DHRS3, RTL4, TFPI2, ITPA, LY96, ATRAID, ATP8B1, SYTL1, VPS37D, SBDS, IL12A, FGF22, ECRG4, SFRP1, EPS8, KCND3, TNFRSF14, RNPEP, SDC2, SPTA1, IMPA1, IGSF1, CCL5, MYBBP1A, OR5H1, SHROOM4, PPP3R1, CDC50A, ENY2, TCF21
Column: pone.0200003.s006.txt--Unnamed_1141

Genes (91): IRAK1, HNRNPCL1, PIP4K2B, CCDC22, EGFLAM, MAPRE3, LCP1, KCNK4, BIRC6, IARS1, GKN1, RASGRF1, TRIM17, MSH3, MAP1LC3A, CLIP1, FYB1, GRHPR, RNF169, MED18, OR3A3, PPP5C, NUBP1, KHDRBS1, CHST13, APOA2, SLC7A4, MYH4, RAD50, MAP3K1, RNASE3, ZNF280A, COPA, BCL10, ETV5, RIPK2, STAR, UBR5, ITIH1, ZNF282, OR4N5, RAB12, P4HB, ATP5MF, PTDSS1, CNGA2, GJA1, CDKN2D, PSMC6, VPS26A, IFT140, EPHA1, TRAF1, NEMF, PHYKPL, PRKD1, SLC6A3, SMO, HLA-DQB2, SLC4A10, RBM39, DOK4, CR1, JUND, GDA, LCA5, DCT, AGTR1, BCL2L10, HAS3, CLEC4M, ATF6B, KIR2DL4, RGS10, CPT1A, ZACN, FER, GCC2, CYP2C9, GFRA2, FGF2, KBTBD8, WASF1, LDB1, G3BP2, SLC25A25, CCL2, CATSPERG, GDPD5, ZHX2, SKIL
Column: pone.0200003.s006.txt--Unnamed_1142

Genes (92): HOXC8, SLC25A21, SLC27A2, DGLUCY, DYNLRB1, CCL24, CCL17, TRPM1, WNT9B, XBP1, GFRA3, CAMK2D, SUMO1, PRLR, CXCL8, C2CD2L, PIK3CG, TEF, TBC1D17, IL17RC, RNF139, OTUB1, PTK2, P2RY12, PLXNB2, IL26, LSM14A, COMMD6, ADCY10, PTPN1, ARAP3, PLXNB3, OR5H15, POLI, SPOCK3, EP300, DPPA4, AOC3, SMARCD1, MYO9B, ZNF408, CFAP126, WHRN, NLRP12, IL1A, SART1, SDHAF2, AGAP5, GRIN2B, CYP4B1, CYBA, ZNF528, NAPA, CDC37, XRCC2, ZC3H12A, ENC1, PMP22, RAP1B, RLF, PDE2A, SH3PXD2A, RARS1, CNTFR, SLC22A14, ZNF8, CYP11A1, GNA15, KIF17, PSMB2, CTSH, CHRFAM7A, HACD1, SLAMF6, COPZ2, PPP1R9B, NEDD9, CSRP1, GBP3, GATA3, ANO1, GLRA1, GSK3B, ATP12A, ANKS4B, CYP4F2, LACRT, CCNT1, MTCH1, HADH, TET1, FGF8
Column: pone.0200003.s006.txt--Unnamed_1143

Genes (92): MYH14, H1-10, PSMD2, MYOD1, KCNQ2, TMEM229A, HOXD10, GRID2, SIAH1, IL36RN, PAGR1, UBE2B, HTR2B, EXTL3, ATP11C, TRIM32, TPM3, CCL8, JKAMP, SLURP1, DUSP16, B3GALNT2, H4C16, KIF1C, OR4D5, MAP3K7CL, RAB28, NSL1, PLAUR, ITPA, PINK1, EIF2B4, CTSH, ERCC4, TMEM203, GPC3, TLR2, CLCA1, CHCHD5, INHBB, MYCL, CAT, NUTF2, ANO1, GLUL, GBP6, KLF16, DAB2, BCL11A, FMN1, BSCL2, BRD1, PIGH, SALL1, BRK1, TNIK, UTS2R, ARAP2, DIRAS1, SHOX2, IL12B, ESM1, RASGRP3, TNFRSF19, NT5C1B, ALDH18A1, HLA-G, MUL1, DHX36, HCN3, FEZF1, GJC1, SLC30A8, PRDM9, MTHFD1, PCNA, FCN1, EDNRB, LAMTOR5, APOC3, TRIM65, CFL1, MBTPS1, PNMA2, IL2, SIX2, PROS1, IL23R, SYNPO, TRIM45, SIPA1, H2AC11
Column: pone.0200003.s006.txt--Unnamed_1144

Genes (90): ELF2, AKAP10, CRPPA, STMN2, GPR26, ANKRD27, CENPW, NEK2, AP3D1, CARM1, HTR2B, HSF1, HERC3, GPC1, RIMBP2, KLHL17, ZNRF2, SCT, PRKD2, FGF21, LDB3, WNK3, HDGFL3, PELP1, SYS1, F2RL2, SLC9A1, PIK3C3, PF4V1, EPS8L2, CPD, CXCR2, SCN1B, TGIF2, CAND2, KIF14, TMED10, BMPR1A, CLTC, GET3, LGR4, TRPM5, UBE3A, KCNK13, UBD, NPR2, GDE1, MIEN1, ACTA1, IL27RA, SLC25A15, IPO7, PSMC2, INHBA, AVPR1B, NODAL, CDA, DQX1, GPT, ARL8B, FKTN, TFAP2E, CHRM1, LY86, BMPR1B, MMRN2, OSER1, TFB1M, PSMB2, MAGEL2, FKRP, ZFP90, TAS2R40, OR52B4, ARL2BP, IVD, MTHFD1L, ILDR1, ANO6, CNTNAP1, ARID5B, SEC61A2, NCBP1, CENPC, FFAR4, CTSH, ACY1, FNDC5, UBA6, BCL2L2
Column: pone.0200003.s006.txt--Unnamed_1145

Genes (92): CTBP1, PHKG1, YES1, TIMM13, FRS2, PSMA4, KCTD13, BRAF, NDUFB10, PRAMEF12, CFTR, CCR2, TRIM16, SLC34A1, ABL1, RAB6B, NR2F1, ABCD1, RTN4, TNFRSF10C, SHPK, ESR2, STAG1, NFE2L2, CDS1, PEX6, SCGB1A1, HARS2, HDAC4, SEMA4C, ZFYVE27, PTPRH, KLF12, TRPC4, PRMT5, CACNG7, FABP7, OPA1, FKBP1A, FBRSL1, TRIO, LGR4, TRPV1, LATS2, GPX1, POU5F1, PSMB4, TMPRSS4, TCF15, FZD1, S100P, SNAPC4, ARL15, RECQL5, NIPBL, SERPINA3, NR1I3, SGSM3, TYRO3, PDCD6IP, ALAS2, RHBDD2, MZF1, BPIFB1, RP2, PLA2G2E, SERINC5, DSCAML1, LILRB3, TENM2, GCC1, FBXL2, ACSM2A, GRIK1, FGF22, COL12A1, STAP2, RPS6KA6, PXN, PREPL, TGFB2, RAB11B, OLAH, IGFBP4, RNPC3, IL6, FGF8, LEMD2, ATP11A, RAP1A, SEZ6, ENAH
Column: pone.0200003.s006.txt--Unnamed_1146

Genes (92): MEIS2, HRAS, PTH1R, PHF23, CNBP, APLN, CTBP1, P2RX2, CNOT9, RDH10, PLA2G4B, OR2T3, AP1M2, HAMP, ARTN, SKIL, GFRA2, NFS1, ADGRG3, HMGB1, LPAR2, PRELID1, FBXW4, CSRP3, NSG1, STC1, AP3B1, NACA, SEMA3E, BCL9, TADA3, SPTBN1, NRXN1, MAFG, TGFB3, SLC26A6, NPEPPS, RASIP1, ATP6V1G1, EDN1, STAM2, FCN3, KRT81, NEURL1, CCDC22, GLRX3, IL20RB, CXCL12, BSND, HSPA5, DDX60, SIRT1, NAXE, CAPN3, ANKFY1, MRPL13, ARHGEF11, KLF12, OSBPL8, CD4, TEFM, PIKFYVE, PDGFB, CHRNA5, ATP6V0C, CRMP1, SUPT5H, JCHAIN, CDC42, TFIP11, CLDN3, TRIM62, COPG1, PTAFR, PTPRC, DCTN4, FASTKD5, SH3BGRL3, POU2F2, PCSK9, CHGA, HHAT, ATP2B4, CEL, RGS2, DEFB103B, RIMS1, SLC1A2, CTPS1, SH2D3C, ESPN, GJB1
Column: pone.0200003.s006.txt--Unnamed_1147

Genes (91): JARID2, IRF4, GSK3B, FOXK1, PBLD, MYH3, AACS, OTULIN, OSGEPL1, HFE, F9, ANAPC7, OR5T1, SRSF1, REL, CAST, GSN, TREM1, GTF2H2C_2, AIM2, ZNF148, IGFBP2, GJA1, FCGR1A, ISY1, CNGB1, BET1, CLDN1, CASC3, SIRT1, UBE2D3, NR1H3, HYCC1, BRPF1, ARHGDIG, HYAL1, OR10H2, COX7A2L, MTMR12, ARHGEF2, CNKSR1, TESK1, UCN2, TNFSF11, HOXA5, CPEB1, ALB, CASP9, APOM, GABRA5, CLEC3B, IL1RAPL1, HAND1, HSPA8, MMP13, CERS1, SOS1, PRPF40A, MYOCD, TGFBR1, CCL7, CAV1, PPP5C, CAB39, FRK, POU3F2, APOE, APOB, HSPA1L, TEK, NELL1, CNOT8, DDAH1, KRT16, RAPGEF6, TNNC2, NMU, RNF4, CAMK2B, LRRC4B, TDG, CDK2, ELMOD2, SLC33A2, CLEC4G, UBE2W, TRMT1L, TRAF2, KLF15, PNPLA3, RBM4
Column: pone.0200003.s006.txt--Unnamed_1148

Genes (90): IL3, PTPRF, NR5A2, SET, EGR2, H1-5, RRM2B, PER3, SHMT1, HSF2, CHADL, CMKLR1, LIMK1, ZW10, TBC1D9, GPR176, LRP5, ZNF814, SPP1, NDEL1, CEACAM16, MCOLN1, BAX, RAB38, LCN1, CIMAP2, FGF20, HSD17B8, BNIP3L, WNT3A, VSX1, ZBED3, INS, SLC26A3, HOMER2, GDF1, EPHB3, INPP5D, SFTPD, SPART, CHERP, IL1B, PKM, IFNL3, COP1, EIF4B, CLASP2, ADGRG1, GABBR2, ZEB2, KCNIP3, CUL4A, OR8U9, RNF103, VSIG4, STAT3, FOS, RSAD2, DST, ASB14, PRIMPOL, PRDM16, KRIT1, RASSF2, ATP5F1A, METRN, ADAMTS18, SLC39A5, ARHGAP6, TRIB2, RAB5B, GHRHR, ADAM8, HOXB6, PRKDC, CAV2, SERPINB7, COL5A2, RAB1A, DHX36, SEC11A, TLR3, RTN3, TEK, XPNPEP1, OR8B8, ACP6, TTF2, PPIF, CXADR
Column: pone.0200003.s006.txt--Unnamed_1149

Genes (91): LNX1, RNF31, UCN, DENND1B, GNAI3, WNT3A, OR2J3, FOXO4, BLOC1S2, FFAR2, PHC2, PYDC1, SYNGR3, CNTN4, HSPA1B, IFT74, PAK2, NAXD, ABCB10, LIFR, PRLH, RTCB, LCE3C, WNT8B, APLNR, ARMS2, ATP13A2, GPC2, AP2B1, STRA6, EIF2B3, ARF1, TRIM54, APP, PITPNM1, CLASP1, USP37, JTB, NTRK1, GSTP1, ABR, XPOT, TFR2, ABI1, CD180, SCARF1, GPR39, LIPC, OAT, PTGIR, WAPL, IGF1, FCER1G, ATP6V1G1, TRERF1, MC5R, STRADA, CUL1, CPEB1, ZMAT3, REM1, KRT10, SERAC1, ZBTB16, ATP7A, SNX19, SLC6A11, GZMA, POU1F1, PUS7, SYF2, ZNF420, SHC3, CHMP4B, ANG, CD247, ITGAL, NME8, IL3, HBB, GZMB, NOC2L, MAPK14, MTR, CUL9, MDK, C2CD3, RYR1, S100A9, RAET1G, SLC6A16
Column: pone.0200003.s006.txt--Unnamed_1150

Genes (90): FABP7, FBXW7, CD2AP, F11, GCKR, ATP1A2, HNRNPK, PDILT, SOD1, LSR, ACO1, NUP62, ALG5, RUVBL1, ACKR3, LGALS13, CEP250, DRGX, OPA1, STX8, NFIL3, NEURL1, MTMR2, FRS3, BCAT1, FGF23, GPR65, CMPK1, NR2F6, SLC8A3, TRIM32, TAS1R2, MYC, CCL5, AQP2, AGPAT2, STAP1, LILRB2, IPO13, TUBA1A, CCL16, NOTUM, RIMBP2, TRIP10, PANX1, ADRA2A, CAPN5, GANAB, TBXA2R, S100A7, ACAN, TTN, DPYSL4, CLNS1A, MAPK1, MKKS, TMEM67, SLC22A5, BCL11A, GALK1, ZNF205, USP33, OR52L1, LGALS9, APOA1, PSMC1, TBCK, PFAS, GLP2R, SFTPB, TMPRSS6, GLMP, SUPT6H, OCLN, DLX5, NPR1, ADAMDEC1, EXO5, RAB3IP, GP6, ENPP6, WNT1, CLDN5, LIG3, BBS2, IFI30, MYO18A, RNF5, PCBP2, CAMK4
Column: pone.0200003.s006.txt--Unnamed_1151

Genes (89): RPS9, COX7B2, RPL8, GPR12, OCLN, OAZ2, CREM, PTGR1, RTCA, SPINK5, FEZF1, CLASP1, FCER1G, NR0B2, PPP3CA, TNFRSF1A, SNX21, GRM1, ARV1, SPHK1, PLD2, NREP, OR8B8, FGR, KCNJ3, JUND, DRAXIN, BMP10, FGF19, DNMT3B, ADAM12, HTR1B, NUPR1, ITGB1, FABP4, AMOT, KIR2DL2, AVP, PTGS2, RYR2, OVOL2, SLIT2, H1-5, ROCK1, STAT5B, ZFYVE9, CD80, CD24, MVK, MAP4K2, RAB3B, CHFR, CTNNB1, BFAR, OR11H7, RNF185, MST1, USO1, SERINC2, NAPA, CDK5, OR2J2, CD2AP, ANXA2, DISC1, MB, SASH1, BMP4, IPO5, GPHRA, TRIM21, XDH, STK33, OR2T1, MDH2, SCG2, GPC3, HOXB7, HES7, STRADB, GABRR2, TAOK2, CYP4F12, PDE10A, KRT15, CLPX, GK, NES, ACTL6A
Column: pone.0200003.s006.txt--Unnamed_1152

Genes (89): PRKCA, GSK3B, PDE3A, IFNL1, MAPK8IP2, AKAP6, MARCKS, YIF1A, OR4K15, PCCB, FGB, VPS26A, ETF1, KCNJ11, TGFBR2, PIK3R1, AP1G1, DES, FGF10, ZNF280A, KLK11, CAP1, NDRG1, CSF2, FGA, TOP2A, CAT, TMEM33, DHX57, MNAT1, KDELR3, PKD1, DPH6, EFNB2, PLXNB1, CHRM2, HOXC10, RANBP2, SMURF1, LRP6, PICK1, GLI1, HM13, TULP3, TTLL5, CDKL2, SOX11, H2BC21, SLC6A3, CDKN2D, ACE, SPHK2, FDX2, MT3, HCST, RCN2, RPS6KB1, PDK4, PIK3C2A, LURAP1, ATP5MC2, TNFSF18, BRCA1, ADRM1, CCNC, CD34, STOML2, VEGFA, CST9, PSMD2, UBQLN2, GFPT1, GPSM2, ZZEF1, PPIF, FMO2, FFAR4, STN1, KCNJ9, PAX5, CHGA, HDAC9, UBE2R2, ANG, OR12D2, GAS6, TRIM54, RAB11B, CNOT9
Column: pone.0200003.s006.txt--Unnamed_1153

Genes (85): EPB42, ATP4B, ISG15, MAP2K6, UBE2S, DGKH, EDA, AAK1, CASP8, MAST2, POU1F1, SNX10, SLC47A2, MDM2, AFAP1L2, AR, NR2E1, POLR2L, SYTL4, EIF2AK4, MAST1, NPRL3, RAB5C, FBN1, EIF2AK2, HLA-B, TUBB1, CYP4A22, HMGCS1, CNR1, ELK3, NOX4, RPS8, CYP4A11, KLF1, FUZ, CD93, HFE, MSH2, PSMB10, CDC73, GLI2, CDC42EP5, ETV5, KCNE5, PAXIP1, CDCA2, CLEC1B, MBTPS1, SEMA6A, KCNN4, TP53, TRIM9, REEP1, DACT1, GSTP1, HRH1, STX2, TTN, ACACA, HTR2A, MPL, MTNR1A, GABRG2, AP2A1, DMBX1, TPD52L1, ODAM, GFM2, PACSIN1, HSPA8, CC2D1B, GRIN1, S100A8, DEFA1, EEF1D, ANLN, POM121, SPOUT1, H2AC7, RAB11A, PIH1D1, PTK2B, SERPINA1, RIPK3
Column: pone.0200003.s006.txt--Unnamed_1154

Genes (88): MECP2, RGS14, TRIM13, PIP, EVC, YIPF2, ICAM5, ATP6V0B, ATP5MC3, RGL3, RGMB, HK2, AKAP12, AKT1, UCK2, DRD3, ERBIN, KCNIP3, GLI3, CHRDL1, CLCF1, DMD, AGAP4, SPACA1, MACF1, NR5A2, RIPK4, OR6C74, PRMT2, VPS4B, ETV4, OR5B2, CNTROB, MYH10, OR9G9, HINFP, THRAP3, ADCY6, ERC1, SKP1, PDZD7, LOXL3, ADD2, THBS1, FADD, MEF2C, OR4F17, TYROBP, RYR1, RFX5, ACAD9, ILK, RAB11FIP2, CARD9, CTSG, REEP4, PCNP, ATP6AP1, FBLN5, PTGER3, PF4, HNRNPH1, SLC22A25, TPCN2, CBLC, MRGPRE, GTF2H1, CTSZ, MSTN, PRELID3B, LRRTM4, PIP5KL1, ALMS1, MRPL37, KMT2C, ATP6V1B2, HMOX1, ABCG1, SGSH, RTN1, APOL4, SHARPIN, VWC2, ADRB2, FPR2, TELO2, NOX1, NF1
Column: pone.0200003.s006.txt--Unnamed_1155

Genes (88): TIRAP, LBR, MICALL2, GADD45B, ARHGEF17, RIPPLY1, DLG1, NEDD8, MUC1, CLU, LPXN, NABP2, TBX21, H1-1, FOSL1, SLK, KCNA4, IGFBP3, PAWR, PDGFRA, AMIGO2, NOS2, PARK7, CLDN3, CD40, ACACA, SLC25A24, ACVR1B, STAT3, JMJD6, PSMD7, MMP17, PAK2, SETX, GIMAP8, VSX1, EPHA6, MAP3K4, ZNF205, FGF2, PSMB5, CCDC88A, ADNP, ACY1, STMN3, FCN1, TNP1, OR10R2, RPS13, NBL1, RTN4R, SEPHS2, DGKD, AP2A1, PDE4D, GJA8, AKT1, ADORA2A, RPL34, CAND2, NBPF3, HYOU1, EHD4, PTGES, BET1L, FGF4, CYP3A7, TMEM102, FADD, RASEF, KIF7, CPQ, RAB5A, ZRANB1, MMD, JCHAIN, PRR5, STAT5A, ZNF253, OR10G6, F2, SUN1, CACNG5, VIM, PTPN6, CA3, ONECUT2, CD86
Column: pone.0200003.s006.txt--Unnamed_1156

Paper: PMC6049916 (part 135 of 145)
